Paper: PMC11317495
Gene lists read by software from the paper's tables and supplementary files (Rummagene). Names were converted to human gene symbols, whatever the organism studied; row order is not kept.

Column: 41392_2024_1923_MOESM1_ESM.docx-1-Target
Genes (8): KCNH7, GIP, PCSK1, KCNH2, PCSK2, GCG, KCNH6, PYY
